Paper: PMC6616385
Gene lists read by software from the paper's tables and supplementary files (Rummagene). Names were converted to human gene symbols, whatever the organism studied; row order is not kept.

Column: jcm-08-00814.nxml--Marker
Caption: PEEK vs. Ti at 28 days (Figure 5 and **Table 6**)  Gene expression analysis of PEEK compared to Ti (28 days)TRAPCATHKCD55C3aR1C5aR1CD46CD59ARG1CD11bCD14NCF-1CD3CD4CD8bCD19MCSFIL-13PPAR-GOPG
Genes (7): CD68 NCF1 CD19 ARG1 TNFRSF11B IL4 TRAP
